Source: Rummagene, which extracts columns of genes from supplementary tables. Genes are given as human symbols even where the study used another organism, and not in the table's order.

Genes (556): ACKR3, ADM, ADORA2A, ADORA2B, AHR, AIM2, AK4, AKAP12, ALDOA, ALDOB, ALDOC, AMPD3, ANGPTL4, ANKZF1, ANXA1, ANXA2, ATF3, ATP7A, B2M, B3GALT6, B4GALNT2, BCAN, BCL2, BGN, BHLHE40, BLNK, BMP1, BMP10, BMP15, BMP2, BMP2K, BMP3, BMP4, BMP5, BMP6, BMP7, BMP8A, BMP8B, BMPER, BMPR1A, BMPR1B, BMPR2, BNIP3L, BRS3, BST2, BTG1, BTLA, BTNL2, CA12, CASP6, CAV1, CAVIN1, CAVIN3, CCL1, CCL11, CCL13, CCL14, CCL15, CCL16, CCL17, CCL18, CCL2, CCL20, CCL21, CCL22, CCL23, CCL24, CCL25, CCL26, CCL27, CCL28, CCL3, CCL3L1, CCL3L3, CCL4, CCL4L1, CCL5, CCL7, CCL8, CCN1, CCN2, CCN5, CCND1, CCNG2, CCR1, CCR10, CCR2, CCR3, CCR4, CCR5, CCR6, CCR7, CCR8, CCR9, CCRL2, CD14, CD160, CD19, CD2, CD200, CD200R1, CD226, CD244, CD27, CD274, CD276, CD28, CD40, CD40LG, CD44, CD48, CD58, CD70, CD80, CD86, CD8B, CDKN1A, CDKN1B, CDKN1C, CHST2, CHST3, CITED2, COL5A1, CP, CSF1, CSF1R, CSF2, CSF2RA, CSF2RB, CSF3, CSF3R, CSRP2, CTLA4, CX3CL1, CX3CR1, CXCL1, CXCL10, CXCL11, CXCL12, CXCL13, CXCL14, CXCL16, CXCL17, CXCL2, CXCL3, CXCL5, CXCL6, CXCL8, CXCL9, CXCR1, CXCR2, CXCR3, CXCR4, CXCR5, CXCR6, DCN, DDIT3, DDIT4, DDX4, DPYSL4, DTNA, DUSP1, EDN2, EFNA1, EFNA3, EGFR, ENO1, ENO2, ENO3, EPO, EPOR, ERO1A, ERRFI1, ETS1, EXT1, F3, FAM162A, FBP1, FOS, FOSL2, FOXO3, GAA, GALK1, GAPDH, GAPDHS, GBE1, GCK, GCNT2, GLRX, GNLY, GPC1, GPC3, GPC4, GPI, GPR146, GRHPR, GYS1, GZMA, GZMB, HACL2, HAS1, HAVCR2, HDLBP, HEXA, HFE, HHLA2, HK1, HK2, HLA-A, HLA-B, HLA-C, HLA-DMA, HLA-DMB, HLA-DOA, HLA-DOB, HLA-DPA1, HLA-DPB1, HLA-DQA1, HLA-DQA2, HLA-DQB1, HLA-DQB2, HLA-DRA, HLA-DRB1, HLA-DRB5, HLA-E, HLA-F, HLA-G, HMOX1, HOXB9, HS3ST1, HSPA5, ICAM1, ICOS, ICOSLG, IDO1, IDO2, IDS, IER3, IFIT1, IFIT2, IFIT3, IFITM3, IFNA1, IFNA10, IFNA13, IFNA14, IFNA16, IFNA17, IFNA2, IFNA21, IFNA4, IFNA5, IFNA7, IFNA8, IFNAR1, IFNAR2, IFNB1, IFNE, IFNG, IFNGR1, IFNGR2, IFNK, IFNL1, IFNL2, IFNL3, IFNLR1, IFNW1, IGFBP1, IGFBP3, IL10, IL10RA, IL10RB, IL11, IL11RA, IL12A, IL12B, IL12RB1, IL12RB2, IL13, IL13RA1, IL13RA2, IL15, IL15RA, IL16, IL17B, IL17C, IL17D, IL17F, IL17RA, IL17RB, IL17RC, IL17RD, IL17RE, IL17REL, IL18, IL18BP, IL18R1, IL18RAP, IL19, IL1A, IL1B, IL1R1, IL1R2, IL1RAP, IL1RAPL1, IL1RAPL2, IL1RN, IL2, IL20, IL20RA, IL20RB, IL21, IL21R, IL22, IL22RA1, IL22RA2, IL23A, IL23R, IL24, IL25, IL26, IL27, IL27RA, IL2RA, IL2RB, IL2RG, IL3, IL31RA, IL32, IL33, IL33R, IL34, IL36A, IL36B, IL36G, IL36R, IL36RN, IL37, IL38, IL3RA, IL4, IL4I1, IL4R, IL5, IL5RA, IL6, IL6R, IL6ST, IL7, IL7R, IL9R, ILDR1, ILDR2, ILF2, ILF3, ILK, ILKAP, INHA, IRF1, IRF7, IRS2, ISG15, ISG20, ITGA2, JMJD6, JUN, KDELR3, KDM3A, KIF5A, KIR3DL1, KLF6, KLF7, KLHL24, LAG3, LAIR1, LALBA, LARGE1, LDHA, LDHC, LGALS9, LGMN, LOX, LXN, MAFF, MAP3K1, MIF, MMP7, MT1E, MT2A, MX1, MX2, MXI1, MYH9, NAGK, NCAN, NDRG1, NDST1, NDST2, NECTIN3, NEDD4L, NFIL3, NOCT, NOX1, NR3C1, NRP1, OAS1, OAS2, OAS3, P4HA1, P4HA2, PAM, PCK1, PDCD1, PDCD1LG2, PDGFB, PDK1, PDK3, PFKFB3, PFKL, PFKP, PGAM2, PGF, PGK1, PGM1, PGM2, PHKG1, PIM1, PKLR, PKP1, PLA2G2A, PLA2G2D, PLAC8, PLAT, PLAUR, PLIN2, PNRC1, PPARG, PPARGC1A, PPFIA4, PPP1R15A, PPP1R3C, PRDX5, PRF1, PRKCA, PTGES, PTGS2, PYGM, RBPJ, REL, RETNLB, RORA, RRAGD, RSAD2, S100A4, SAP30, SCARB1, SDC2, SDC3, SDC4, SELENBP1, SELP, SERPINE1, SIAH2, SLAMF1, SLC25A1, SLC2A1, SLC2A3, SLC2A5, SLC37A4, SLC6A6, SRPX, STAT1, STBD1, STC1, STC2, SULT2B1, TAP1, TBX21, TES, TGFA, TGFB1, TGFB1I1, TGFB2, TGFB3, TGFBI, TGFBR1, TGFBR2, TGFBR3, TGFBRAP1, TGM2, TIGIT, TIPARP, TIPE1, TIPE2, TIPE3, TIRAP, TKTL1, TLR2, TMEM45A, TMIGD2, TNF, TNFAIP1, TNFAIP3, TNFAIP6, TNFAIP8, TNFRSF10A, TNFRSF10B, TNFRSF10C, TNFRSF10D, TNFRSF11A, TNFRSF11B, TNFRSF12A, TNFRSF13B, TNFRSF13C, TNFRSF14, TNFRSF17, TNFRSF18, TNFRSF19, TNFRSF1A, TNFRSF1B, TNFRSF21, TNFRSF25, TNFRSF4, TNFRSF6B, TNFRSF8, TNFRSF9, TNFSF10, TNFSF11, TNFSF12, TNFSF12-TNFSF13, TNFSF13, TNFSF13B, TNFSF14, TNFSF15, TNFSF18, TNFSF4, TNFSF8, TNFSF9, TPBG, TPD52, TPI1, TPO, TPST2, UGP2, VEGFA, VHL, VIM, VLDLR, VSIR, VTCN1, WSB1, XCL1, XCL2, XPNPEP1, ZFP36, ZNF292
Column: Table_1.xlsx-Table_S2-Unnamed_1
Caption: total of 1638 IRGs defined as functional and immune related. A detailed list in **Table S1**  Click here for additional data file

Genes (951): A2M, A3GALT2, ABCA3, ABCA4, ABCA8, ABCB11, ABCB4, ACACB, ACAD11, ACADL, ACADVL, ACER1, ACHE, ACKR2, ACKR4, ACOT11, ACOT4, ACSBG1, ACSBG2, ACSL1, ACSL5, ACSM2A, ACSM2B, ACSM3, ACSM5, ACTA1, ACVRL1, ADCYAP1R1, ADH1A, ADH1B, ADH6, ADIPOQ, ADM, ADM2, ADORA1, ADRB1, ADRB2, ADTRP, AGER, AGPAT4, AGRN, AGRP, AGT, AGTR1, AGTR2, AHNAK, AKR1B10, AKR1B15, AKR1C1, AKR1C2, AKR1C3, AKR1C4, AKR1D1, AKT3, ALDH3B2, ALDH8A1, ALG1, ALG10, ALG8, ALK, ALOX12, ALOX12B, ALOX5, ALOX5AP, ALOXE3, ALPI, AMACR, ANGPT1, ANGPT4, ANGPTL1, ANGPTL5, ANGPTL7, ANKRD1, ANXA6, APOA1, APOA2, APOBEC1, APOBEC3A, APOBR, APOC3, APOF, APOH, AQP9, ARG2, ASAH2B, ATP6V1B1, AVP, AVPR1B, AVPR2, AWAT1, AWAT2, AZGP1, AZU1, B4GALNT2, BAAT, BACH2, BCO2, BDNF, BIRC5, BLNK, BMP10, BMP15, BMP3, BMP8A, BMPR2, BMX, BPHL, BPI, BPIFA1, BPIFA2, BPIFB2, BPIFB4, BPIFB6, BPNT1, BRCA1, BSCL2, BTK, C1QTNF2, C5, C5AR1, C5AR2, CACNA1H, CACYBP, CALCA, CALCB, CALCR, CALCRL, CALR, CAMP, CARD11, CAV1, CAV3, CBLC, CBR1, CCDC3, CCK, CCL1, CCL14, CCL16, CCL2, CCL21, CCL22, CCL23, CCL25, CCL28, CCL3, CCL8, CCR6, CCR8, CCRL2, CD19, CD1A, CD1B, CD1E, CD244, CD247, CD36, CD3G, CD70, CD79A, CD79B, CDH1, CDK4, CEACAM1, CEBPA, CERS6, CES3, CES4A, CETP, CGA, CGB2, CGB5, CGB8, CHAT, CHGA, CHGB, CHIT1, CHKB, CKLF, CLDN4, CLEC4M, CLN8, CLPS, CLPSL1, CLPSL2, CMTM2, CMTM5, CNR1, CNTFR, COLEC10, COLEC12, CPNE7, CPS1, CR2, CRABP1, CRABP2, CRHR1, CRIM1, CRLF1, CRP, CSF2, CSF3, CSF3R, CSH2, CSRP1, CST4, CTSE, CTSG, CUBN, CX3CL1, CXCL10, CXCL11, CXCL12, CXCL13, CXCL14, CXCL17, CXCL2, CXCL3, CXCL9, CXCR1, CXCR2, CXCR3, CYP11B1, CYP11B2, CYP17A1, CYP19A1, CYP1A1, CYP1A2, CYP24A1, CYP26A1, CYP27B1, CYP27C1, CYP2A7, CYP2B6, CYP2C18, CYP2C19, CYP2C8, CYP2C9, CYP2J2, CYP2S1, CYP2W1, CYP3A4, CYP3A43, CYP3A5, CYP3A7, CYP46A1, CYP4A11, CYP4A22, CYP4F11, CYP4F12, CYP4F3, CYP7A1, DAB2IP, DCD, DDX17, DEFA1, DEFA1B, DEFA3, DEFA4, DEFA6, DEFB1, DEFB103A, DEFB119, DEFB124, DEFB126, DEGS2, DES, DGKE, DGKG, DGKH, DGKI, DHH, DHRS2, DHRS9, DKK1, DKK3, DKKL1, DLL4, DOLPP1, DPEP1, DPEP2, DUOX1, EDN1, EDN2, EDN3, EDNRB, EEF1A2, EGF, EGR1, EHHADH, EIF6, ELANE, ELN, ELOVL2, ELOVL4, ENDOU, ENG, EPHA8, EPHX1, EPHX3, EPOR, EPPIN, EREG, ESRRG, ESYT3, ETNK2, ETNPPL, F2, F2RL1, FA2H, FAAH2, FABP1, FABP12, FABP4, FABP7, FADS3, FADS6, FAM135B, FAM3B, FAM3C, FCER1G, FCGR3B, FGA, FGF10, FGF11, FGF13, FGF17, FGF19, FGF2, FGF20, FGF21, FGF22, FGF5, FGF7, FGF8, FGFR1, FGFR4, FGR, FHL2, FITM1, FLT1, FLT3, FLT4, FOS, FPR1, FPR2, FSHB, FSHR, FUCA1, FUT2, FUT3, FUT5, FUT6, FYN, G0S2, G6PC1, G6PD, GAL, GAL3ST1, GAL3ST2, GALR3, GAST, GATA6, GBA1, GBA2, GC, GCG, GDE1, GDF10, GDF15, GDF2, GDNF, GDPD1, GDPD2, GDPD5, GFAP, GH1, GH2, GHR, GHRHR, GHSR, GIP, GIPR, GK2, GKN1, GLP2R, GLYATL2, GMFG, GNB3, GNLY, GNRH1, GOLM1, GPAT2, GPC2, GPC3, GPD1, GPER1, GPI, GPIHBP1, GPR17, GPR31, GRAP2, GREM1, GRHL1, GSTA1, GSTM2, GSTP1, GSTZ1, HAMP, HAO2, HBEGF, HDGF, HGF, HLA-E, HMGCLL1, HMOX1, HNF4A, HNF4G, HSD11B1, HSD17B2, HSD17B3, HSD3B2, HSD3B7, HSPA1A, HSPA1B, HSPA6, HTR2B, HTR2C, HTR3A, HTR3B, HTR3C, IAPP, ICAM2, ID2, IDH1, IFNA1, IFNA13, IFNA21, IFNA5, IFNE, IFNGR1, IFNL1, IFNL2, IFNL3, IGF1, IKBKE, IL10, IL11RA, IL12A, IL12B, IL12RB2, IL13, IL15, IL15RA, IL16, IL17B, IL17C, IL17F, IL17RD, IL18R1, IL18RAP, IL19, IL1B, IL1R1, IL1R2, IL20RB, IL21, IL22, IL22RA1, IL22RA2, IL23A, IL25, IL2RA, IL31RA, IL33, IL33R, IL36B, IL36G, IL36R, IL36RN, IL37, IL3RA, IL4R, IL6, IL7R, IMPA2, INHA, INHBB, INHBC, INHBE, INPP1, INPP5A, INPP5D, INPP5E, INS, INSL4, INSL5, INSL6, IRF1, ISG15, ITGAL, ITGB8, ITK, ITPKA, JAK2, JUN, JUND, KIR2DL1, KIR2DL3, KIR3DL1, KL, KLKB1, KLRC4, KLRD1, KLRK1, KNG1, LCAT, LCLAT1, LCN1, LCN10, LCN15, LCN2, LCN6, LCNL1, LDLR, LEAP2, LEFTY2, LEPR, LGALS12, LGR4, LIFR, LILRB3, LIPF, LIPG, LIPH, LIPK, LIPM, LIPN, LMBR1L, LPA, LPGAT1, LPL, LRAT, LRP1, LSR, LSS, LTB, LTB4R, LTB4R2, LTBP4, LTC4S, LTF, LYPLA1, MAP3K8, MARCO, MASP1, MASP2, MC2R, MC4R, MCHR2, MDK, ME1, MET, MIA, MICA, MIF, MLXIPL, MMP9, MOGAT1, MOGAT2, MOGAT3, MPL, MPO, MSR1, MSTN, MTNR1A, MTTP, MUC4, MUC5AC, NCR1, NCR2, NDP, NEU1, NEU4, NFATC1, NFKBIZ, NKX2-3, NMB, NOD2, NODAL, NOS1, NOS2, NOX1, NPC1L1, NPFF, NPPA, NPPB, NPPC, NPR1, NPR3, NPY, NR0B1, NR0B2, NR1D1, NR1H4, NR1I2, NR2C1, NR2E1, NR2F1, NR2F2, NR4A1, NR4A3, NR5A2, NRG1, NRG3, NTF3, NTS, NUDT19, OAS1, OBP2A, OGFR, OGN, OLAH, OLR1, OPRD1, OPRK1, OPRM1, ORM2, OSTN, OXT, P2RX1, PAEP, PAFAH1B3, PAK1, PAK3, PAK6, PC, PCCB, PCK1, PCSK1, PCSK2, PCYT1B, PDE3B, PDGFB, PDGFRA, PDGFRB, PDGFRL, PDIA2, PDIA3, PDK4, PDP1, PEX13, PF4, PGAP1, PGLYRP1, PGLYRP3, PGLYRP4, PGR, PGS1, PHOSPHO1, PI15, PIGC, PIGL, PIGM, PIGU, PIGY, PIK3C2G, PIK3R1, PIK3R2, PIK3R5, PIP4K2C, PIP5K1B, PIP5KL1, PISD, PITPNM2, PLA1A, PLA2G10, PLA2G12B, PLA2G1B, PLA2G2A, PLA2G2C, PLA2G2D, PLA2G2F, PLA2G3, PLA2G4A, PLA2G4B, PLA2G4C, PLA2G4D, PLA2G4F, PLA2G5, PLAU, PLCB2, PLCB4, PLCD1, PLCD4, PLCE1, PLCG1, PLCH1, PLCL1, PLCXD2, PLCXD3, PLCZ1, PLIN1, PLIN2, PLIN5, PLP1, PLXNA2, PLXNB3, PMCH, PMP2, PNLIP, PNLIPRP1, PNOC, PNPLA2, PNPLA4, PNPLA5, PNPLA6, PNPLA7, PON1, PON3, PPBP, PPP3CC, PPP3R2, PRKAG3, PRKCB, PRKCE, PRKCG, PRL, PRLHR, PRLR, PROC, PROK1, PROK2, PRTN3, PSMD14, PTGDR, PTGDS, PTGER1, PTGER4, PTGES, PTGIS, PTGR1, PTH1R, PTH2R, PTHLH, PTPRC, PTX3, QKI, R3HDML, RAB38, RAC3, RAET1E, RAET1L, RARRES2, RBP2, RDH10, REG3G, RETN, RETNLB, RGN, RLN3, RNASE2, RNASE3, ROBO2, ROBO3, RORA, RORC, RPE65, RXFP1, RXFP2, RXFP3, RXRG, S100A12, S100A14, S100A2, S100A3, S100A5, S100A6, S100A7, S100A7A, S100A8, S100B, S100P, S100Z, S1PR1, S1PR2, SC5D, SCARF1, SCCPDH, SCG2, SDC1, SDR42E1, SDR42E2, SEMA3A, SEMA3D, SEMA3F, SEMA3G, SEMA4B, SEMA4G, SEMA5A, SEMA6A, SEMA6B, SEMA6D, SEMG1, SERINC2, SERINC4, SERPINA12, SERPIND1, SFTPA1, SFTPA2, SGPL1, SGPP2, SH2D1B, SH3BP2, SHC2, SIN3B, SLC10A2, SLC11A1, SLC22A13, SLC27A2, SLC27A3, SLC27A6, SLC44A3, SLC44A4, SLC44A5, SLIT2, SLURP1, SMARCD3, SMPDL3B, SNAI1, SOAT2, SOCS2, SOCS3, SORBS1, SOX9, SPAG11A, SPAG11B, SPHK1, SPINK5, SPNS2, SPP1, SPTSSB, SRD5A1, SRD5A3, SST, SSTR1, SSTR5, ST6GALNAC3, ST6GALNAC5, ST6GALNAC6, ST8SIA1, ST8SIA2, ST8SIA3, ST8SIA6, STAB2, STAR, STARD10, STARD4, STAT1, STAT5B, STRA6, SULT1B1, SULT1E1, SULT2A1, SULT4A1, TCHHL1, TECRL, TEK, TFR2, TG, TGFA, TGFB3, TGFBR2, TGFBR3, TH, THBS1, THEM5, THPO, THRA, TIE1, TINAGL1, TIPE3, TLR2, TLR4, TM7SF2, TMPRSS6, TMSB10, TMSB15A, TNFAIP3, TNFRSF11A, TNFRSF11B, TNFRSF14, TNFRSF17, TNFRSF18, TNFRSF1B, TNFRSF21, TNFRSF6B, TNFRSF9, TNFSF11, TNFSF12, TNFSF14, TNFSF15, TNFSF18, TPM2, TPTE, TPTE2, TRH, TRHR, TRIM22, TSHB, TSHR, TSKU, TSLP, TTC7B, TTR, TUBB3, TWIST1, TXK, TXNRD1, UCN2, UCN3, UGT1A1, UGT1A4, UGT1A8, UGT2A1, UGT2A2, UGT2B10, UGT2B11, UGT2B15, UGT2B17, UGT2B28, UGT2B7, UGT8, ULBP1, ULBP3, UMODL1, UTS2, UTS2B, VDR, VEGFC, VGF, VIP, VIPR1, WFDC2, WFIKKN1, WNT4, XBP1, ZAP70, ZMPSTE24, ZPBP2, ZYX
Column: Table_1.xlsx-Table_S3-Table-S3_The_Output_of_the_Cox_regression
Caption: total of 1638 IRGs defined as functional and immune related. A detailed list in **Table S1**  Click here for additional data file

Genes (1568): A1CF, ABCA13, ABCA4, ABCB6, ABCC12, ABCC2, ABI3BP, ABTB3, ACE2, ACHE, ACMSD, ACOXL, ACSL6, ACSM5, ACTBL2, ADAM2, ADAM33, ADAM8, ADAMTS14, ADAMTS17, ADAMTS20, ADAMTS8, ADGB, ADGRB3, ADGRE1, ADGRF1, ADGRF5, ADH1B, ADH4, ADORA1, ADORA3, ADRA1B, ADRB2, ADRB3, ADSS1, AFP, AGRP, AIF1, AIFM2, AIM2, AK5, AKAP14, AKR1B10, AKR1B15, AKR1C1, AKR1C2, AKR1C3, AKR1C4, AKR7A3, ALDH1A3, ALDH3A1, ALK, ALOX15, ALOX15B, ALOX5, ALOX5AP, ALPI, ALX1, AMBP, AMOT, AMPD1, ANGPT4, ANGPTL7, ANKDD1B, ANKK1, ANKRD22, ANKRD34A, ANKRD34B, ANKRD36C, ANKRD44, ANKRD55, ANKRD65, ANKRD66, ANKS1B, ANKS4B, ANKUB1, ANO1, ANOS1, ANPEP, ANXA10, AOC1, APLP1, APOA5, APOBEC2, APOBEC3C, APOBEC3G, APOBEC3H, APOBEC4, APOBR, APOC3, AQP1, AQP5, ARHGAP20, ARHGAP31, ARHGAP9, ARHGEF6, ARK2C, ARL10, ARMC3, ARSJ, ARTN, ARX, ASPG, ATP10A, ATP12A, ATP13A4, ATP13A5, ATP1A4, ATP6V0A4, ATP6V0D2, ATP8A2, ATP8B4, AUTS2, AVPI1, AXL, AZU1, B3GALT5, B3GAT1, B3GNT7, B4GALNT2, BAAT, BAG2, BARX1, BASP1, BBOX1, BCAN, BCAS1, BCAT1, BCL11B, BEAN1, BEND5, BHLHA15, BHLHE41, BHMT2, BICC1, BIRC7, BLK, BMP3, BMP5, BMP6, BOC, BPIFA1, BPIFA2, BPIFB4, BRINP1, BRINP2, BSX, BTG4, BTK, BTLA, C10orf67, C10orf90, C11orf21, C16orf54, C16orf89, C16orf96, C1QB, C1QL2, C1QTNF3, C1QTNF7, C1orf116, C1orf141, C1orf162, C1orf87, C2CD4C, C2CD4D, C2orf81, C3AR1, C4A, C4B, C6, C6orf118, C6orf141, C6orf15, C7, C7orf57, C8A, C8G, C8orf34, CA10, CA12, CA3, CA8, CA9, CABCOCO1, CABYR, CACHD1, CACNA1G, CACNA1I, CACNB1, CADM1, CADM3, CADPS, CALCA, CALML5, CAMK1D, CAMK2B, CAMK4, CAMP, CAPN3, CAPSL, CARD14, CARD18, CARTPT, CASP1, CASQ1, CASR, CATSPER1, CBR1, CBR3, CBX2, CCBE1, CCDC141, CCDC170, CCDC180, CCDC33, CCDC60, CCDC89, CCL11, CCL13, CCL17, CCL19, CCL23, CCL28, CCR2, CCR4, CCR5, CCR6, CCR7, CCR8, CCR9, CD163, CD180, CD19, CD1A, CD1B, CD1C, CD1D, CD1E, CD200R1, CD207, CD22, CD274, CD28, CD300C, CD300LF, CD33, CD37, CD4, CD40, CD40LG, CD5, CD52, CD53, CD5L, CD69, CD74, CD80, CD83, CD84, CD86, CDC20B, CDH11, CDH17, CDH20, CDH23, CDH3, CDHR1, CDHR4, CDK15, CDKL2, CDX2, CEACAM21, CEACAM4, CEACAM8, CES1, CFAP100, CFAP107, CFAP221, CFAP251, CFAP276, CFAP46, CFAP57, CFAP70, CFAP77, CFAP91, CFHR1, CGA, CGB7, CGREF1, CH25H, CHAD, CHAT, CHI3L1, CHIT1, CHL1, CHODL, CHRDL1, CHRDL2, CHRNA1, CHRNA5, CHRNA6, CHST3, CHST6, CHST9, CHSY3, CIBAR2, CIDEC, CIITA, CILP, CIMIP1, CKMT1A, CKMT1B, CLCA2, CLCA4, CLDN1, CLDN16, CLDN18, CLDN9, CLEC10A, CLEC12A, CLEC17A, CLEC4A, CLEC4F, CLEC5A, CLEC7A, CLIC5, CLIC6, CLNK, CLPSL2, CLSTN2, CLUL1, CLXN, CMBL, CMTM3, CMYA5, CNGB3, CNIH3, CNKSR2, CNMD, CNR1, CNR2, CNTFR, CNTN2, CNTNAP4, COL13A1, COL17A1, COL19A1, COL21A1, COL23A1, COL25A1, COL6A5, COL6A6, COL8A2, COLEC12, COMP, CORO1A, CPA3, CPE, CPED1, CPLX2, CPS1, CPVL, CR1, CRABP2, CRB2, CREB5, CRLF2, CRTAM, CRYGN, CRYM, CSF1, CSF1R, CSF2, CSF2RB, CSMD1, CSPG5, CST6, CT45A3, CT83, CTSG, CTSH, CTTNBP2, CUBN, CX3CL1, CX3CR1, CXCL10, CXCL11, CXCL14, CXCL6, CXCL9, CXCR5, CYBB, CYP21A2, CYP24A1, CYP26A1, CYP2A13, CYP2F1, CYP2S1, CYP4F11, CYP4F2, CYP4F3, CYP4X1, CYS1, CYSLTR1, CYSLTR2, CYTH3, CYTH4, DACT2, DAPP1, DAZ1, DCBLD2, DCDC2B, DCHS2, DCLK1, DCSTAMP, DDC, DDIT4L, DDO, DDX3Y, DEFA5, DEFA6, DEFB1, DES, DHRS9, DIO1, DIRAS3, DISP3, DLEC1, DLK1, DLX3, DMBT1, DMBX1, DMRT2, DMRTA2, DNAAF6, DNAH11, DNAH12, DNAH2, DNAH6, DNAH8, DNAH9, DNAI1, DNAI2, DNAI3, DNAJC12, DNAJC5B, DNASE2B, DNER, DOC2A, DOCK10, DOCK11, DOCK2, DOCK8, DOK2, DOK5, DPP4, DPPA2, DPT, DPYD, DRC5, DRGX, DSG4, DTHD1, DUSP4, DUSP6, DYNLT5, EBF3, ECRG4, EDN2, EFHC2, EFNB3, EFR3B, EFS, EGFR, EGR4, EIF1AY, EIF4E1B, ELFN2, ELMOD1, EMB, EML6, EN2, ENHO, ENKUR, ENO3, ENPP3, ENTPD8, ENTREP1, EPHA4, EPHA5, EPHB6, EPS8L3, EREG, ERICH3, ERICH5, ESPN, ESR1, ESYT3, ETNPPL, ETV1, EVA1A, EVI2A, EVI2B, EYA2, EYS, F13A1, F2, F7, FABP3, FADS6, FAIM2, FAM153A, FAM180A, FAM184A, FAM216B, FAM9B, FAS, FAT2, FAT3, FAT4, FAXDC2, FBN3, FCER1A, FCER2, FCGBP, FCGR2A, FCGR2B, FCMR, FCN1, FCRL1, FCRL2, FCRL3, FCRL6, FCRLA, FDCSP, FER1L5, FEZF1, FEZF2, FFAR4, FGA, FGB, FGD2, FGF10, FGF12, FGF13, FGF20, FGFBP1, FGFR4, FGG, FGL1, FGL2, FGR, FHAD1, FHOD3, FILIP1L, FLACC1, FLNA, FLT3, FMO2, FNDC10, FNDC5, FNIP2, FOLR2, FOXG1, FOXI1, FOXI2, FOXJ1, FOXO6, FPR3, FREM1, FRMD5, FRMD6, FRMPD3, FSTL4, FURIN, FUT7, FXYD3, FXYD4, FYN, FZD10, FZD2, G6PC1, G6PD, GAB3, GABBR2, GABRA2, GABRE, GABRG2, GABRP, GAL, GALNT10, GALNT16, GALNT17, GALNT5, GALNTL6, GAPT, GAS2L2, GAS7, GASK1A, GBP6, GCKR, GCLC, GCLM, GCNT4, GCSAML, GDA, GDF5, GFI1B, GFRA1, GGTLC1, GGTLC2, GKN2, GLB1L3, GLDN, GLI3, GLIPR2, GLS, GLTPD2, GLYATL2, GNAO1, GP5, GPC4, GPNMB, GPR12, GPR132, GPR173, GPR174, GPR18, GPR183, GPR34, GPR35, GPR65, GPR68, GPR82, GPR84, GPR85, GPR87, GPR88, GPT, GPX2, GRIK4, GRIN2A, GRM5, GRM6, GSR, GSTA1, GUCA2B, GUCY1A1, GXYLT2, GZMK, HABP2, HACD1, HAL, HAO1, HAS3, HAVCR1, HAVCR2, HCK, HCLS1, HCN4, HDAC9, HDC, HDX, HERC5, HGD, HHATL, HHIP, HHIPL2, HHLA2, HIVEP3, HK3, HLA-DMA, HLA-DMB, HLA-DOA, HLA-DPA1, HLA-DPB1, HLA-DQA1, HLA-DQA2, HLA-DQB1, HLA-DQB2, HLA-DRA, HLA-DRB1, HLA-DRB5, HLF, HMCN2, HMGA2, HMGCLL1, HMGCS2, HNF1A, HNF4A, HOATZ, HOXD1, HOXD4, HPCAL4, HPGDS, HRG, HS3ST1, HS3ST5, HSD17B6, HTR2B, HTR3B, HTR4, HTR7, HYDIN, ICAM1, ICAM5, ICOS, ID1, IDO1, IDO2, IFI16, IFI27, IFI44, IFI44L, IFIT1, IFT57, IGF2, IGF2BP1, IGFBP1, IGFL2, IGFN1, IGSF21, IGSF6, IGSF9B, IKZF1, IL10RA, IL16, IL1B, IL1RAP, IL21R, IL22RA2, IL24, IL36G, IL36RN, IL37, IL4I1, IL5RA, IL7R, INHA, INPP5D, INPP5J, INS-IGF2, INSL4, INSYN1, INSYN2A, INSYN2B, IPCEF1, IRAG2, IRF4, IRF8, IRS2, IRX1, IRX2, IRX6, ISL1, ISLR2, ISM1, ITGA2, ITGA2B, ITGA4, ITGAL, ITGAM, ITGAX, ITGB2, ITGB3, ITGB8, ITPRID1, IVL, IZUMO2, JAKMIP3, JAML, KBTBD8, KCNA1, KCNA3, KCNC2, KCNE1, KCNE4, KCNJ15, KCNJ18, KCNJ5, KCNK13, KCNK2, KCNK5, KCNMA1, KCNMB1, KCNN4, KCNQ2, KCNQ5, KCNU1, KCNV1, KCTD12, KCTD14, KCTD19, KDM5D, KERA, KHDC1L, KHDRBS2, KIAA0319, KIAA0408, KIAA1549, KIF1A, KIF5A, KLB, KLC3, KLHDC7A, KLHL13, KLHL29, KLHL6, KLK6, KLK8, KNG1, KRT14, KRT15, KRT32, KRT39, KRT4, KRT40, KRT5, KRT6A, KRT75, KRT79, KRT83, KRTAP2-3, KRTAP5-5, KYNU, LAIR1, LAMP5, LAPTM5, LAT2, LBP, LCA5, LCN15, LCP1, LCP2, LCT, LDLRAD1, LDLRAD4, LGALS12, LGALS13, LGALS2, LGALS9, LGI1, LGSN, LHFPL4, LHX1, LHX9, LILRA4, LILRA6, LIN28A, LIPF, LIPM, LMO1, LMO3, LOC102724197, LOXL4, LRCH2, LRFN5, LRIG3, LRP1B, LRRC15, LRRC18, LRRC25, LRRC31, LRRC4, LRRC55, LRRC66, LRRC74B, LRRIQ1, LRRK2, LRRN1, LRRN4, LRRN4CL, LRRTM1, LSP1, LST1, LTA, LTB, LUZP4, LY86, LYNX1, LYPD3, LYZ, MAB21L3, MACC1, MAEL, MAGEA10, MAGEA12, MAGEA3, MAGEA4, MAGEA6, MAGEB1, MAGEE2, MAMDC2, MAML2, MAP1LC3C, MAP2, MAP3K19, MAP7D2, MAPK10, MAPK4, MARCO, MCCD1, MCEMP1, MCF2, MCOLN3, ME1, MEF2C, MEGF10, MEGF11, MEOX1, MEOX2, MFAP4, MIA, MICAL2, MISP, MME, MMP11, MMP13, MMP27, MMP28, MMP3, MMP7, MNDA, MORN5, MPEG1, MRC1, MROH9, MS4A1, MS4A14, MS4A15, MS4A2, MS4A4E, MS4A6A, MS4A7, MS4A8, MSLN, MSMB, MSR1, MSTN, MT1E, MTCL3, MUC13, MUC16, MUC21, MUC22, MUC5AC, MUC5B, MUC6, MYBPC1, MYBPC2, MYBPH, MYBPHL, MYEOV, MYH15, MYO1G, MYO3B, MYOD1, MYOZ1, N4BP2L1, NAA11, NACAD, NAIP, NAPSA, NCAM2, NCF4, NCKAP1L, NDP, NECAB2, NECTIN3, NEFM, NEIL3, NETO1, NEXMIF, NFAM1, NFATC2, NGF, NHS, NIBAN1, NIBAN3, NKAIN3, NKX2-1, NKX2-8, NKX3-2, NLRP1, NLRP10, NLRP3, NLRP5, NMB, NMNAT2, NOL4, NPFFR1, NPTXR, NPW, NQO1, NR0B1, NR1H4, NR2E1, NR4A2, NRG4, NRGN, NRK, NRXN2, NSG1, NT5E, NTRK1, NTRK2, NTRK3, NTS, NWD1, NYNRIN, OCA2, OCM, ODAD1, ODAD2, ODC1, OGFRL1, OGN, OLFM1, OLR1, OMD, OMG, OPN3, OR1F1, OR2Z1, OR51I2, OR52E8, OR52N4, OR5AU1, ORM1, ORM2, OSCAR, OSGIN1, P2RX2, P2RX7, P2RY12, P2RY13, PADI1, PADI2, PAEP, PAG1, PAGE2, PAH, PANX2, PARP15, PARVG, PASD1, PAX5, PAX9, PCK1, PCP4, PCP4L1, PCSK1, PCSK2, PCSK9, PDCD1LG2, PDE1B, PDE3A, PDE4D, PDE6B, PDLIM4, PDPN, PDX1, PDZD4, PDZD7, PDZRN4, PEG10, PER3, PF4, PFN2, PGBDF, PGC, PGD, PGR, PHGR1, PHLDB1, PHOX2B, PI16, PI3, PIGR, PIK3C2G, PIK3CD, PIK3CG, PIK3R5, PIK3R6, PIP, PIR, PITX2, PKP1, PLA2G10, PLA2G3, PLA2G4A, PLAAT4, PLAT, PLAU, PLCH2, PLD4, PLD5, PLEK, PLEKHG4, PLEKHG4B, PLEKHS1, PLP1, PLXNB3, PLXNC1, PNLIPRP3, PNMA3, PNMA6A, PNMA8A, PNMA8B, POPDC3, POTEH, POU3F1, POU3F2, PPARGC1A, PPFIA2, PPP1R14C, PPP1R1B, PPP2R2B, PPP2R2C, PRAM1, PRAME, PRB4, PRDM16, PRG2, PRICKLE1, PRODH2, PROM1, PRPH, PRR23A, PRR33, PRRT2, PRRT3, PRRX2, PRSS56, PSG3, PSG8, PSKH2, PTAFR, PTCRA, PTGER2, PTGER4, PTGFR, PTGR1, PTPN13, PTPN22, PTPN7, PTPRC, PTPRD, PTPRO, PTPRT, PTPRZ1, PTX3, PVALB, RAB44, RAC2, RADX, RANBP3L, RASD1, RASGRF1, RASGRP4, RASSF8, RBMS3, REC114, REEP2, REN, RETN, RFX6, RGL1, RGMA, RGS11, RGS13, RGS18, RGS7BP, RHBDL3, RHCG, RHEX, RHOV, RIC3, RIMBP2, RIMS1, RIPOR2, RIPPLY2, RNASE2, RNASE6, RNASE7, RND1, RNF175, RNF186, ROBO2, ROR1, ROS1, RP1, RPS4Y1, RRAD, RSAD2, RSPH4A, RSPO1, RSPO3, RTN1, RTN4RL1, RUBCNL, RUFY4, RUNX3, RXRG, RYR1, S100A2, S100A5, S100B, S100P, SACK1F, SALL2, SAMD4A, SAMD9L, SAMHD1, SAMSN1, SASH3, SCD5, SCGB1A1, SCGB3A1, SCIMP, SCML4, SCN1A, SCN2B, SCN7A, SCTR, SCUBE2, SCUBE3, SDCBP2, SEC14L3, SELL, SELPLG, SEMA3A, SEMA4G, SERPINA4, SERPINA9, SERPINB11, SERPINB5, SERPIND1, SERPINI2, SERTAD4, SFRP5, SFTPA1, SFTPA2, SFTPC, SGCD, SGCG, SH3RF2, SHC3, SHISA2, SHISA3, SHISA6, SHISAL2A, SHROOM4, SIDT1, SIGLEC1, SIGLEC11, SIGLEC14, SIGLEC6, SIGLEC8, SIGLEC9, SIK1, SIRPB2, SIX1, SIX2, SKOR2, SLAMF1, SLAMF8, SLC10A2, SLC13A2, SLC13A5, SLC14A2, SLC15A1, SLC15A2, SLC15A3, SLC16A14, SLC16A2, SLC16A4, SLC16A9, SLC18A2, SLC18A3, SLC1A1, SLC1A3, SLC1A7, SLC26A5, SLC28A2, SLC28A3, SLC2A12, SLC34A2, SLC37A2, SLC43A3, SLC44A5, SLC4A4, SLC4A8, SLC52A1, SLC5A1, SLC5A7, SLC5A8, SLC60A1, SLC6A20, SLC6A3, SLC7A11, SLC7A2, SLC9A2, SLCO1A2, SLCO2A1, SLCO2B1, SLFN12, SLFN12L, SLFN5, SLIT1, SLITRK3, SLITRK4, SLITRK5, SLITRK6, SMC1B, SMIM3, SMIM5, SMOC1, SNX20, SORCS2, SOWAHD, SOX1, SOX14, SOX2, SOX8, SP9, SPAG6, SPAG8, SPANXB1, SPATS1, SPEG, SPI1, SPIB, SPINK1, SPINK2, SPINK4, SPMAP2, SPMIP5, SPMIP6, SPMIP8, SPN, SPNS3, SPOCK3, SPRR1A, SPRR1B, SPRR2A, SPRR2D, SPRR2F, SPRR3, SPSB4, SPTB, SPX, SRXN1, SSPN, SSTR3, ST6GALNAC5, ST8SIA1, ST8SIA2, ST8SIA4, STAC, STAP1, STARD9, STING1, STK32A, STOML3, STXBP5L, SUCNR1, SULT1C2, SUSD2, SUSD4, SV2C, SYNDIG1L, SYNE3, SYT12, SYT13, SYT16, SYT4, SYT8, SYTL2, TAAR9, TACC2, TAGAP, TALDO1, TASL, TAT, TBXT, TCEAL2, TDRD10, TDRD5, TECTA, TEKT1, TEKT2, TESC, TESPA1, TEX26, TFEC, TFF1, TFPI2, TGFB2, TGFBI, TGM3, TGM5, THBS4, THPO, TIAM1, TIFAB, TINAG, TIPE2, TLE4, TLR10, TLR2, TLR7, TLR8, TM4SF20, TM4SF5, TM6SF1, TMED6, TMEM100, TMEM121B, TMEM130, TMEM190, TMEM207, TMEM212, TMEM232, TMEM236, TMEM255A, TMEM63C, TMPRSS2, TMSB4Y, TNC, TNF, TNFRSF13B, TNFRSF9, TNFSF10, TNFSF8, TNIK, TNMD, TNN, TNNC2, TNNI2, TNNT3, TP63, TPSAB1, TPSB2, TPSD1, TRABD2A, TRAF3IP3, TRAT1, TREM2, TREML1, TRHDE, TRIL, TRIM15, TRIM16, TRIM2, TRIM22, TRIM31, TRIM40, TRIM48, TRIM55, TRIM61, TRPM8, TRPV6, TSACC, TSKU, TSPAN19, TSPAN32, TSPAN7, TSPAN8, TSPOAP1, TTC16, TTC29, TTC34, TTLL9, TUBB2B, TXN, TXNRD1, UCHL1, UGDH, UGT1A1, UGT1A3, UGT1A6, UGT1A7, UGT2B4, UGT8, UMODL1, UNC5D, UPK1B, UPK3A, USH1C, USP17L8, USP2, USP44, USP9Y, VAV1, VGLL1, VIM, VIPR2, VSIG1, VSIG4, VSTM1, VSTM2L, VSX1, VTCN1, VWA3A, VWA5B1, WDFY4, WDR38, WDR49, WDR72, WFDC10B, WFDC13, WFDC3, WFDC6, WIPF3, WLS, WNT10A, WNT7A, WSCD2, WT1, XAF1, XKR4, XKRX, ZBBX, ZBED2, ZBP1, ZBTB8B, ZCCHC18, ZDHHC15, ZFP42, ZFP57, ZFR2, ZIC1, ZIC2, ZIK1, ZMYND10, ZNF100, ZNF154, ZNF334, ZNF354C, ZNF365, ZNF43, ZNF431, ZNF439, ZNF454, ZNF462, ZNF474, ZNF486, ZNF493, ZNF540, ZNF559-ZNF177, ZNF608, ZNF625, ZNF626, ZNF66, ZNF660, ZNF671, ZNF682, ZNF737, ZNF750, ZNF804A, ZNF831, ZNF85, ZNF853, ZNF90, ZPLD1, ZSCAN4
Column: Table_1.xlsx-Table_S4-Table-S4_Differential_expressed_genes_between_lipid_and_immune_subtype
Caption: total of 1638 IRGs defined as functional and immune related. A detailed list in **Table S1**  Click here for additional data file

Genes (22): ANOS1, CD200R1, CDX2, CLIC6, DNASE2B, FAIM2, FGFBP1, FRMD6, IGF2BP1, IGFBP1, KCNV1, KRT6A, MS4A1, RHCG, RHOV, SIGLEC6, SLC18A2, SPRR1B, SYT16, TSPOAP1, ZNF43, ZNF540
Column: Table_1.xlsx-Table_S5-Table-S5_The_Coefficient_of_the_LIS_genes_in_the_final_model
Caption: total of 1638 IRGs defined as functional and immune related. A detailed list in **Table S1**  Click here for additional data file

Paper: PMC9551187
